Gene lists read by software from the paper's tables and supplementary files (Rummagene). Names were converted to human gene symbols, whatever the organism studied; row order is not kept.

Genes (6): CYP7A1, HADHB, NR2F1, SP1, TBXT, ZNF354C
Column: animals-14-01276.nxml-Table_5-Gene

Paper: PMC11083613
